Paper: PMC4778650
Gene lists read by software from the paper's tables and supplementary files (Rummagene). Names were converted to human gene symbols, whatever the organism studied; row order is not kept.

Column: main.nxml--IFN-α
Caption: = 0.18 as compared to a gene ranking 1st and 51st (WRD = 1.92). **Table 2**  ISGs differentially induced in Huh-7 versus HuH6. ISGs were defined as “present” and upregulated at least 1.5-fold (0.58 on a log2 scale) in either Huh-7 or HuH6 and sorted for their weighted rank difference (WRD). Highest WRD corresponds to the strongest difference in induction between Huh-7 and HuH6 (see text). FC: fold-change (log2 scale)Gene symbolERAP2CXCL9BTN3A3MX1CXCL10CARD16IFI27APOL3CASP1NMIHLA-BCXCL11CASP7CTSSIFI16HERC6C1REPSTI1CFHCXCL2UBE2L6SERPINA7SERPING1ARAP2GNB4LGALS3BPHLA-APSMB8NCOA7IL7NLRC5APOBEC3GCD274TRIM31TLR3RASGRP3LAMP3DDX60LACY3TAPSAR1
Genes (35): B3GALT2, BTN3A2, CARD16, CASP7, CCR6, CXCL10, CXCL2, CXCL5, CXCL8, ERAP2, EREG, GBP1, HERC5, HSH2D, IFI16, IFI27, IFI44, IFI44L, KLF10, LAMP3, LY6E, MT1M, MX1, MX2, MYH4, PLAAT4, PROCR, RASGRP3, SERPING1, SH3BGRL, SLC26A3, SLFN5, TAP2, TDO2, UBD

Column: main.nxml--Unnamed_2
Genes (20): CMPK2, DDX60, DTX3L, HERC6, IFI27, IFI44, IFI44L, IFI6, IFIH1, IFIT1, IFIT3, IFIT5, IRF9, ISG15, OAS1, OAS2, OAS3, PARP9, RIGI, UBE2L6

Column: main.nxml--Unnamed_4
Genes (20): CXCL10, CXCL11, CXCL9, DDX60, EPSTI1, GBP1, GBP3, IFIH1, IFIT3, IRF9, LGALS3BP, NNMT, PARP14, PLAAT4, PSMB8, PSMB9, TAP1, TRIM22, UBD, UBE2L6

Column: main.nxml--Unnamed_6
Genes (39): ACY3, APOBEC3G, APOL3, ARAP2, BTN3A3, C1R, CARD16, CASP1, CASP7, CD274, CFH, CTSS, CXCL10, CXCL11, CXCL2, CXCL9, DDX60L, EPSTI1, ERAP2, GNB4, HERC6, HLA-A, HLA-B, IFI16, IFI27, IL7, LAMP3, LGALS3BP, MX1, NCOA7, NLRC5, NMI, PSMB8, RASGRP3, SERPINA7, SERPING1, TLR3, TRIM31, UBE2L6

Column: mmc1.xlsx-ISGs_IFN_alpha-Unnamed_1
Caption: Normalized expression data (Microsoft Excel file)
Genes (281): ADAR, AGR2, AGTRAP, AKR1C3, AKR1D1, ANG, ANXA1, APOBEC3B, APOL6, ASNS, ASPSCR1, B2M, B3GALT2, BATF2, BLZF1, BRINP3, BST2, BTBD8, BTN3A2, BTN3A3, C12orf60, C1R, C1S, C3, C3orf62, CARD16, CASP4, CASP7, CASP8, CAV1, CCDC141, CCN1, CCR6, CCT6B, CEBPD, CFAP263, CFAP44, CFB, CFH, CFI, CIDEC, CMPK2, CMTR1, COL28A1, CREB5, CTSO, CTSS, CXCL1, CXCL10, CXCL2, CXCL3, CXCL5, CXCL6, CXCL8, DDX60, DDX60L, DNAAF4, DNPEP, DSG3, DTX3L, EIF2AK2, ELOA, ELOVL7, EMP3, ENOX1, EPSTI1, ERAP1, ERAP2, EREG, ETAA1, FBXO6, FLRT3, FZD6, GABRR1, GBP1, GBP2, GBP3, GCA, GJA1, GNB4, GNG11, GPNMB, GPR158, GPR37, GSAP, H1-0, H1-10, H1-2, H2AC16, H2AC6, H2AC8, H2BC11, H2BC5, H3C4, H4C8, HABP2, HELZ2, HEPH, HERC5, HERC6, HES4, HFM1, HLA-A, HLA-B, HLA-C, HLA-E, HOXA1, HOXA2, HSD17B6, HSH2D, ICAM1, IFI16, IFI27, IFI35, IFI44, IFI44L, IFI6, IFIH1, IFIT1, IFIT2, IFIT3, IFIT5, IFITM1, IFITM2, IL15, IL18, IL6, IL9, IRF2, IRF9, ISG15, ISG20, KCNJ16, KLF10, LACC1, LAMP3, LAP3, LGALS2, LGALS3BP, LGMN, LIPA, LPAR6, LRFN5, LRRC34, LRRN4, LUM, LY6E, MACC1, MAFF, MAP2, MECOM, MICB, MLKL, MT1M, MT1X, MT2A, MTHFD2L, MUC13, MX1, MX2, MYD88, MYH4, NCOA7, NFE2L3, NFKBIA, NLRP7, NMI, NMRK1, NOSTRIN, NTN4, NUP62CL, OAS1, OAS2, OAS3, OASL, OPTN, PARP12, PARP14, PARP9, PBLD, PCDH11Y, PDGFRA, PHF11, PHLDA1, PIERCE2, PIK3AP1, PITX2, PLA1A, PLA2G4A, PLAAT4, PLAC8, PLEKHA7, PLK2, PLSCR1, PLSCR4, PMAIP1, PNPT1, POU2AF1, PPM1K, PRAG1, PRKAR2B, PROCR, PSME1, RASGRP3, RBCK1, RBM43, REC8, RELB, RGCC, RIGI, RNF213, RNF31, RPGRIP1L, RSAD2, SAMD9, SAMHD1, SCML1, SELENOM, SERPING1, SH3BGRL, SHFL, SHISA5, SI, SLAIN1, SLC15A3, SLC16A14, SLC1A3, SLC26A3, SLC3A1, SLC6A14, SLC7A7, SLFN12, SLFN5, SOCS1, SOCS2, SP100, SP110, ST6GALNAC1, STAT1, STAT2, STAT4, STYK1, SULT1C4, TAP1, TAP2, TAPBP, TCN1, TDO2, TDRD7, TGM2, TLR3, TM4SF4, TMEM140, TMEM17, TMEM178A, TMEM62, TMX3, TNFAIP3, TNFRSF11B, TNFSF10, TPBG, TPTE, TRANK1, TRIM14, TRIM21, TRIM22, TRIM25, TRIM38, TRIM5, TRIM56, TRIM6, UBD, UBE2L6, XAF1, ZC3H12C, ZC3HAV1, ZNF610, ZNF662, ZNF665, ZNF808, ZNFX1

Column: mmc1.xlsx-ISGs_IFN_gamma-Unnamed_1
Caption: Normalized expression data (Microsoft Excel file)
Genes (272): A2M, ABCB1, ACSL5, ACY3, ADAR, ADGRG7, ADM, AGR3, ANXA2R, APOBEC3G, APOL1, APOL3, APOL6, APOLD1, ARAP2, ATF3, B2M, BATF2, BATF3, BMAL2, BST2, BTK, BTN3A1, BTN3A2, BTN3A3, C1R, C1S, C2, C3, C4BPA, C4BPB, CALCOCO2, CAND2, CARD16, CASP1, CASP4, CASP7, CCDC68, CD274, CD38, CD47, CD55, CDC25B, CDCP1, CEACAM1, CEBPB, CEBPD, CFB, CFH, CFHR2, CFI, CLIC5, CLMP, CMPK2, COLEC12, CPA2, CSF1, CTHRC1, CTSO, CTSS, CXCL10, CXCL11, CXCL16, CXCL17, CXCL2, CXCL5, CXCL9, CYP24A1, DDX17, DDX60, DDX60L, DNAAF4, DNPEP, DTX3L, EIF2AK2, EIF5A2, EPSTI1, ERAP1, ERAP2, ETV7, FAM20A, FAS, FBXO6, GABARAPL1, GALNT3, GBP1, GBP2, GBP3, GBP4, GBP5, GCLM, GNB4, GPR158, GSDMB, GSDMD, GSTK1, GUK1, HABP2, HAPLN3, HELB, HERC6, HINT3, HK1, HLA-A, HLA-B, HLA-C, HLA-E, HLA-F, HNF4G, HSBP1L1, HSD17B2, ICAM1, ICAM2, ID4, IFI16, IFI27, IFI30, IFI35, IFI44L, IFI6, IFIH1, IFIT1, IFIT2, IFIT3, IFIT5, IFITM1, IGFLR1, IL12A, IL15, IL15RA, IL18BP, IL7, IRF1, IRF2, IRF8, IRF9, ISG15, ISG20, KCNT2, KDSR, KIF2A, KIF9, KLF10, LAMP3, LAP3, LGALS3BP, LMO7, LYAR, MAFF, MAP3K8, MICB, MLKL, MMAA, MOK, MT2A, MUC13, MX1, MYD88, NAMPT, NBN, NCOA7, NLRC5, NLRP7, NMI, NNMT, NR1H2, NTN4, NUB1, NUCB1, OAS1, OAS2, OAS3, OGFR, OPTN, OTUD4, PAQR5, PARP12, PARP14, PARP9, PDE4D, PHF11, PIK3AP1, PLA1A, PLA2G2A, PLAAT3, PLAAT4, PLAC8, PLSCR1, PMAIP1, POLR3G, PRKD2, PROCR, PRRG4, PSG11, PSMB10, PSMB8, PSMB9, PSME1, PSMG4, PXK, RAB27A, RASGRP3, RBCK1, RGS14, RGS4, RIGI, RND3, RNF213, RNF31, SAMHD1, SCML1, SEC16B, SECTM1, SERPINA7, SERPING1, SETD7, SH2B3, SHFL, SHISA5, SLC15A3, SLC1A3, SLC25A22, SLC2A5, SNCAIP, SOCS1, SOD2, SORBS1, SP100, SP110, SP140L, SQOR, STAT1, STAT2, STAT3, STEAP4, TAF4B, TAP1, TAP2, TAPBP, TAPBPL, TCIRG1, TDO2, TDRD1, TDRD7, TGM2, THBS1, TLR3, TMEM140, TNFRSF11B, TNFRSF14, TNFRSF1B, TNFRSF21, TNFSF10, TRAFD1, TRIM14, TRIM21, TRIM22, TRIM25, TRIM31, TRIM40, TRIM56, UBD, UBE2L6, VAMP5, VNN2, WARS1, XAF1, ZC3HAV1, ZNF280D, ZNF383, ZNF426, ZNFX1
